Paper: PMC9297641 (part 53 of 92)
Source: Rummagene, which extracts columns of genes from supplementary tables. Genes are given as human symbols even where the study used another organism, and not in the table's order.

Column: 12920_2022_1306_MOESM3_ESM.xlsx-GO_gene_sets_used_in_the_GSEA-Unnamed_130
Caption: Additional file 3. GO and KEGG gene sets used in the GSEA
Genes (1047): BCL2, CABP4, S100A12, TMEM106B, CDKL3, HMGB1, PARP16, FANCD2, P2RX5, SREBF2, OFD1, HUWE1, AMMECR1, TOP2B, SNTA1, PHLDA2, SMURF2, FFAR2, PDHX, ZBTB20, IRAK1, NEK2, IDUA, HPN, IFT74, TGFBR1, MKRN3, TES, CD3G, NDUFA13, NHS, OGG1, KRTAP1-5, GNG4, DOC2A, ST8SIA1, NDUFAF1, RARB, MTFMT, DIXDC1, DTL, SLC25A1, ATP6V0C, RGS18, CNOT6, GK2, UPF3B, THOC3, LRP12, NKX3-1, AP4S1, TCF15, UBB, NPLOC4, IFNA16, HRAS, IFT54, PSMD9, SMARCD1, ODC1, RPL5, APC, ITSN1, PDGFA, PKP1, JARID2, PIGS, FXR1, JUNB, BRCA2, SDHA, CAPZA1, HSPB1, PIK3CA, TP53RK, SHH, RPS28, SH3KBP1, GUCY2D, IFT172, RPL3, KIR2DL4, IL6R, UCP2, FOXP3, GPAM, GGTA1, FLII, PACSIN3, PEX12, GOT1, NR2F2, SAFB2, DEPDC1B, FUT8, PMS1, THBS1, KCNK9, VEGFA, UMPS, LRP1, TRPV2, CALR, PDK4, CDK5R1, GGPS1, AUTS2, SYVN1, NUMA1, ABCF3, SLC6A1, RPS20, PTGS2, CXCL12, C1QBP, AKT1, TRMU, EXOSC2, PLA2G10, EHD4, PIK3R2, LAMB2, PRKAA1, CDK8, CBFB, PDE6H, ANGPT2, DYNLL1, CUL7, SMAD2, CYFIP1, PNPO, DNAJC5, ELN, CA9, PSMA2, TNF, DHX33, NUPR1, CSPP1, RNF185, GLA, IL1RN, APLN, INPPL1, TSEN34, BIN3, WNT9A, POLD4, PTGR3, GNG11, MTMR4, TBX18, DHX38, ANTXR1, ELMO2, ALG13, TGFB3, MAF, GLI1, VDAC3, NTF3, GTF2H3, SLC16A12, PTCH2, SS18L1, DISC1, SMARCA2, GAB1, ABCB11, DPY19L2, AVPR1A, FDX1, THOC1, PURA, IL4I1, MAX, TIAM1, MAP1B, PSMB9, BCORL1, P2RY10, GLUD1, G6PC2, NGFR, TYRO3, NFX1, KCNAB2, STOX1, CAV3, ARMC6, KCNMA1, SLC13A3, DPY19L4, TREX1, CTBP1, TSPYL1, PSAP, EPB42, SIPA1L1, RAC1, F11R, CD96, DDX51, OBSL1, NRAS, PPFIA1, G3BP2, SETDB1, PTEN, RPS25, ASF1B, LOXL3, TRADD, TTC12, SPTBN4, NPM1, TLR2, SCNN1G, SLC30A10, DNAJB13, MDFI, HLA-DPA1, GBE1, SPHK2, LRRC40, MARK3, SNX10, RFC1, FFAR1, BOK, TRAIP, LGALS14, ARX, NDN, MYO9B, HSPA5, NR0B1, GNA11, PNPLA2, NR3C2, TGFB1, SNRPG, YWHAG, CD177, TOE1, IGHMBP2, COX8A, RAB18, SLC1A4, AP3B1, CDH1, VPS4A, SART3, PAX8, SCYL2, HTRA1, CAMK2D, ALG2, KATNB1, BMPR2, P2RX1, SLC8A1, PRKCI, PRKDC, PCNA, SLC35D3, SERPINB5, ALS2, RIT1, SLIT2, RBBP8, TINAG, SLC45A3, GPC4, YWHAE, CIC, RBPJ, RNF168, MMP14, CDKN2C, ALG12, RAD51C, NOTCH2, SQSTM1, IL12RB1, SMAD6, SFTPD, GLUL, PDE2A, OR2A5, ATF7IP, TGFBR2, MBP, PSME2, KCNE1, MFHAS1, HDAC3, FKBP6, TP53, DCHS1, ITGB1BP1, VPS37B, WDR26, SPTA1, PLCL1, AGTR2, CDC6, TAF1, AHCY, YY1, TRIM46, MIF, ASCC1, PSMD12, PLA2G6, IFIH1, STEEP1, CDKN2A, PCSK6, DND1, RPUSD3, AOC2, SCARB2, RAB23, PRKACA, GOSR2, CPT2, TACR1, PRKCE, KHK, SLC22A5, NOL6, KCNJ2, PRKCD, PIK3R1, PFN1, MAD2L2, RPS4Y1, PRDM5, HAP1, SETX, TLX3, RSRC1, ASH1L, RPS12, NSUN2, RPS17, SOX6, SOX12, MED25, JUN, TSC2, DLL1, IAPP, MRPS12, B3GALT6, ANXA2, PSMB7, LDLR, MMAA, PARN, PAK6, PDGFRB, DPM1, FRMPD4, STX18, MAPK1, WNK3, LMNA, HCCS, KRTAP5-11, TLR4, HCFC1, HIF1A, TBX22, DHDDS, DDX49, DGCR6, EDEM3, PRRT2, SUSD2, UBE2T, CD1E, NUP210, LRTM2, HIPK2, DOLPP1, OPA1, APAF1, PARS2, LBX2, PSMB3, ERCC2, SDHC, CHMP2A, COL6A2, UBE2Q1, PEX1, MARCO, MID2, RAB11B, RAP2A, RPL11, RPS27A, SORD, FANCM, LRRC32, SEMA4A, SNX25, PLN, DHH, AQP2, SLC30A4, GSTP1, SPRR1B, ACSL4, XRN1, PSMD5, WAS, MAFB, XBP1, RASIP1, PEPD, ERCC8, RAC2, CHST6, PLXNA3, LINS1, EIF2AK3, IREB2, PRKAR1A, DHODH, RELB, TNFRSF1B, NEUROG1, WDR18, RHOF, PHYH, NR2E1, RPS6KA6, PPP1R3B, NTSR1, AHI1, CRKL, MAP3K7, MX2, ARHGDIB, KIFC3, NCF1, XRCC5, PICALM, FOS, ANKS6, ARSA, KPNB1, FANCC, PSMD11, NOL8, PIGY, SLC35D1, CIITA, LIME1, CTNNB1, PTPN1, GATA4, DOCK6, HMGA2, RIN2, NUF2, GNAO1, AIP, TNIP3, ATP2B3, FANCG, FH, MACF1, NUP188, TRAF2, VDR, DONSON, SLC3A2, RAB5A, MVK, IL2RB, DLG4, RBBP7, HBA2, CUL4A, RIPK2, PIN1, GTF2E2, SERINC1, NSD1, SLC9A1, IFNG, PSMB8, MSX2, NCK1, CTDP1, CD247, PACS1, SKIL, EDN1, GOLPH3L, MYD88, CLDN5, MAP2K3, GABRG2, TWIST1, BMP1, ELOVL5, MAN1A1, TULP3, IFNA4, SEC14L1, SAMD9, ZDHHC8, PQBP1, WFS1, SOCS6, AIFM1, WIPI1, SLC25A4, BUB3, IL2RG, RHOBTB2, PTPRC, MTMR3, SOD1, CCNB1, CXCL10, AURKB, HORMAD1, PIGT, BMP6, ELOVL6, NHERF1, EFTUD2, KIAA1586, GALNT1, RORC, CD47, ARHGDIA, CLN3, STXBP1, TESK1, HPS4, HESX1, ATP7A, ATP6V1E1, HDAC1, SMARCD2, SYNJ2BP, GHRL, VRK3, EXOC4, THRAP3, ICOS, TRIM5, EMG1, PLAUR, KYNU, CKAP5, IFT140, THBS4, MECP2, DNAI1, TRIM2, PREX1, RERE, NDUFS4, DYRK3, MARS2, PLCG2, DNM3, HEY1, DNMT3A, CARD11, GNAI2, RPA3, FAM111A, CHMP4A, PCM1, PPIL3, TP53BP1, TBX21, TSPO, ARHGAP15, PRTN3, GALNT10, MID1IP1, PDHA1, FPR1, MAP6D1, ANK3, CHRM3, ZSWIM6, CACNG5, ABL1, TAX1BP1, VANGL1, ATP1B3, UNC119, ISL1, STX10, MRPS6, PPP3CC, RASD1, GPS1, SLC4A1, MID1, NUP133, COMT, LEPR, APP, MAGEF1, LGALS9, LCP1, SFRP2, DNAH1, TNFRSF1A, IGF1R, RAD51, BST1, CD6, TCF12, SCN9A, HERC1, MAP2K6, LATS2, KRTAP13-4, ITGB1, METTL5, UPB1, PITX2, POLR3A, LGR6, EFNB1, MEF2C, SRY, ERCC4, CENPO, MUC4, SERPINE1, MECR, GNG3, OPA3, CCDC28B, VCP, PLXNA2, PECAM1, ATP6V1D, IL18, GPR19, LRRN1, PIK3CG, TNNI3, IL10, MTAP, SPHK1, OR5M10, TBCE, ARCN1, MYO9A, ISG20, HOXB1, FBXO4, CNOT2, ABR, HIP1, AXIN2, EIF2B1, WDFY3, HK1, UHRF1, AFF4, FGF17, LEPROT, ACHE, KCTD17, MTR, ARHGEF7, PTPRO, TEAD1, ARHGEF11, FLCN, ASB1, CCL3L1, RBBP4, EIF2B2, GDNF, FOXE3, PDIA3, TUBGCP6, LETM1, IQGAP1, SUPT7L, DCX, POPDC1, MDK, PPM1D, CHAC1, MCPH1, ACACB, PSMA3, PEA15, PSEN1, SENP6, FURIN, SOSTDC1, GNAL, KIF11, TNNT1, ATP2B4, MBD3, CHMP4C, BTD, CYP26B1, OR51E2, ITIH4, GNAS, LYN, SLC6A9, SAR1B, GTF2H2, STIM1, DNAJC6, GRIPAP1, NRP1, ERBB2, RDX, COL11A2, HDAC2, KIFC1, CCL21, PELI1, RPS24, BAP1, CD9, GCDH, CNOT7, AXL, LAMP1, KIT, GBA1, KCNN3, TRIM8, NUSAP1, TRIP11, ARSB, NSFL1C, GAP43, ITGA6, PTPN6, STAR, LIPT1, MYL2, RPS21, FOXP1, CD59, WDR35, RAB9B, PANK3, DHX37, CALM3, TIAM2, TINF2, PYCARD, MRAS, SH2D1A, CAMTA1, FAT4, TRPV3, CDKL5, AURKA, DGCR2, GRSF1, IL25, PPP1R12A, LGALS3, LRPAP1, ARHGEF2, WNT2, SNCA, MATR3, FXYD3, ERCC6, C12orf57, MDM4, OR11L1, ANXA1, SHC2, WWOX, SLC39A3, TNFSF13, VCL, ERF, ITGAV, DGAT2, KRT6A, MEN1, PIP5K1A, DEFB124, TAF7, PEX16, IER3IP1, SLC29A3, ATXN2, PDCD5, KCNB1, NIN, MAP2K2, TRAF6, MBTPS2, APOF, SMAD3, SDHD, CA4, MAPRE1, JAM3, CASP2, NUP205, TRPV4, CELSR1, PNPT1, CLCN4, CHRNA9, KRAS, F13A1, NFKB1, CD1D, MTA1, WAC, NOS3, MESP2, RFC5, PEX7, RBM4B, GAN, TREM2, TYMS, PKIA, FLNA, MMP9, MRPS2, WNT11, ACLY, CD83, MTHFR, BMP2, SLC38A1, AFAP1L2, ABCG8, IRGM, ACSS1, HAPLN4, SLC35A2, OR1J4, WNT10B, SDHB, FARS2, GRIN2B, IL11RA, TRAF1, SLC2A1, SH3PXD2B, BMPR1A, HIRA, CALM2, FXYD6, BNIP3, CD40LG, PTGES2, GABRA5, TIMP1, S100A10, TRIM25, ITPR3, GPR21, MCM3AP, P2RX4, SNAP23, NT5E, ITGB3, ANG, STAC, ATP2B1, CLPB, GLI3, NUP153, ACTL6B, IL1B, STX11, PSMD1, COG1, STK39, ABCC11, PIGM, SH2B1, GTF2IRD1, OR52N2, COL7A1, PAFAH1B1, INSR, HSD11B2, ANAPC1, AGRN, AIRE, PRNP, CDC20, SLC35B3, KCND3, MAN1B1, CAT, IKBKG, CYBB, DCC, MYO1B, PRF1, ITGA2B, S100A9, MAPT, AGPS, TSC1, WNT1, GPR137B, TOPORS, PEX14, SURF1, PEX11B, GZMB, VIP, POMC, INCENP, DNAI2, SOX4, EWSR1, SEMA6A, PLXNB2, SLC25A24, ANPEP, GUCA1B, FGFR3, SLAMF8, GNE, MBD4, IRF6, SYF2, PPP1R16A, P4HB, GPC3, IL21, PDE6G, RBM10, PLAA, RABEP1, LSS, POLR1C, MBD5, PTPN3, ALKBH5, PDE4D, LZTFL1, RABL3, CACNA2D4, TRNT1, RP2, BGN, STK4, PURB, XPR1, RAD21, GABRD, ASPM, CAPZA2, PUS3, CBLL1, OR4C12, RUNX1, PABPC1, CD40, AKT2, UCN, ALX3, DNM1L, SYT8, CD86, JAK1, TIMM13, LIN7C, STK11, B4GALT7, IL23A, ITIH5, CACNA1B, SIN3A, POP5, NDUFB8, NDUFS7, CHRNA7, CNOT10, RRM2B, GPR27, MYO18A, KIF7, IL1R1, IL4R, NONO, TRPC5, IRF5, MYC, EBP, MRPS24, IGFBP1, EDA, SHC1, BRD1, CAPN2, RBCK1, OR4D10, USP7, COQ7, RPSA, CNOT6L, PEX3, SPOP, SLC39A4, MTM1, INPP5E, OTUB1, ATP6V0A2, SLC10A2, ICAM2, CASP8, CRELD1, TSSK6, COX6A1, SLC25A5, SH3GL2, RET, RASL11A, SMAD5, SLC39A13, ACOX1, HSD17B4, COP1

Column: 12920_2022_1306_MOESM3_ESM.xlsx-GO_gene_sets_used_in_the_GSEA-Unnamed_131
Caption: Additional file 3. GO and KEGG gene sets used in the GSEA
Genes (1035): SLC17A7, TMEM43, CHRNA7, DPM2, PYCARD, FLII, PIK3R3, WNT7A, TBX3, SLC5A6, CCDC40, RPS26, DLL1, EFEMP2, KIF11, HCRT, HMGCL, MYO7A, CDC20, ARF6, PHF19, CDK4, VPS35, BMP2, ANGEL2, CAPZB, ZMYND10, SLC6A11, FOXH1, CTBP1, KLRC1, SHH, RECQL, RIPK1, ATP9B, PCSK9, CRTAM, ABCA4, TWIST2, CD40LG, PHACTR1, CCL21, EP300, LIF, NDUFB11, RPS19, ZFP41, ZSWIM5, ACACB, TMEM109, PPIA, HECW2, PTPN11, TNFRSF1A, GATA4, AFG3L2, PITX1, PLAUR, SMO, NKD1, ARC, PTGS2, KREMEN1, TYRO3, SDHC, ALPK1, SLAMF8, TAF9, ADARB1, SERPINF1, SPTA1, PRDM9, SULF2, MAP2K7, MAP2, ADAMDEC1, NUMB, SMYD3, IREB2, CHCHD2, PUS3, NTRK1, BRPF1, TBC1D15, GALNT2, MUSK, SMAD4, SLC25A1, ADAMTS10, UBA52, SLC6A4, IFNG, ASCL1, RFPL1, HLA-DPA1, CANT1, MYO5B, CWF19L1, EXOSC4, RAB11B, WNT2B, EDEM1, DYNC2LI1, SMARCD3, MBTPS2, ATR, RET, STAG1, WNT10B, SOX8, PLA2G4A, ADAMTS17, HLA-DRB1, MEF2C, PIK3C2A, AKR1C3, SLC25A14, P2RX5, JAM2, PDE4D, BCAN, RNF126, CCDC66, DYRK1A, FGF9, MYO9A, CPSF2, RIGI, P2RX7, SOX10, CDKL5, TNFRSF14, PNPLA2, ACAD9, GOLGA4, CYFIP2, SUV39H1, SETDB1, BRSK2, IQCB1, PTPN12, KIF22, HMBOX1, KCNE1, PCYT1A, KIT, ACLY, CAPN3, LSM14A, OR52E6, NDST1, LAMA3, XRCC4, MRPL17, DPH3, ZC3HC1, MRPL46, BLM, CLCN5, OR51T1, LEF1, SDCBP, ACO2, ZNF77, SRC, LMBR1L, RELN, SLC25A37, ALDH4A1, ICAM1, FRMD4A, NUCB2, REV3L, SAMHD1, RPS21, NUS1, SLC12A5, TRAK2, ITGAX, INSR, CDK10, PLD1, GLA, GAS1, TIMP2, PRKG1, FGD3, NOS1, TRPV5, TRIM21, KRT1, DMAP1, NMNAT1, CDK5R1, PEX16, COG7, PTS, MRPS15, TERT, FNBP1L, FADD, DPM3, KIF13A, LIMK1, ERCC4, JAG1, GPS2, FANCG, PCBP1, KRTAP9-2, KLF10, PTN, BID, GNPTAB, SNAP29, HCN3, SOX14, CHD7, LMBRD1, HSPA1A, LIPC, JPH3, IL23A, TRAF2, DCTN1, CHEK2, TRPM4, NIP7, BCCIP, EED, NSUN2, LINS1, AGPAT2, CRKL, KLF4, LBX2, GTF2IRD1, CAMK1D, SIPA1, CACNA1E, STXBP3, TLK1, MADD, NEUROG1, SHROOM4, PCK2, SCNN1A, RPS23, GLUD2, GRB2, MYSM1, CFLAR, PLXNA2, ALX3, TAPBP, AUP1, MTMR1, UBC, PSMF1, LZTS2, TGFB1, AXIN2, RUNX2, SNTA1, STX10, CD74, SEMA3E, IL10, STC1, PIGO, HRH1, ATP8B1, MCM3AP, GHRL, PTEN, M6PR, ICAM3, RIT1, ILDR1, USP36, RNASEH1, STAT1, SMAD2, MAPK3, C9orf72, GALC, STIM1, PSMD6, SOD1, SRI, ZNF408, SMPD1, GNAS, BCL2, PPP2CA, CAMK2N1, IMPDH1, TRH, PRKRA, EEF2K, TOP3A, MRPS5, TRIAP1, ARG1, GAP43, KLHL25, ROCK2, PPP1R12A, HSF1, ARX, SLC25A42, HMGB1, NSF, RIN3, TMEM67, TTN, NGRN, SMAD6, PLA2G3, MDFI, FGFRL1, PSMD12, DVL1, EIF2AK3, RAP2B, NHLH2, DERL2, ALDH3A2, GPC3, LMAN1, MEGF8, TRNT1, ITGAV, RPS5, NDUFB8, MDH2, ATP6V0A2, ACHE, SLC2A1, SLAMF7, EPAS1, RDH11, MCPH1, PRKACB, PCGF1, AP1G2, SREBF1, UXS1, SRP54, B4GALT1, NRP1, CAPZA2, HAO2, SDF2, SIN3A, CASP3, MBP, HEXB, PRY, BRCA1, OSGEP, CLDN16, CAMK2D, MAX, C1QA, FBXW11, DCHS1, HOXA1, PRKCQ, TEK, IL12RB1, ACSBG2, RAD54L, LTBP4, LEMD3, COL7A1, MYC, CTNNB1, CPNE1, LSP1, SCN9A, MTRR, GNGT1, SNX3, NF1, SH3KBP1, TNFRSF12A, CACNA2D3, ITSN2, TNFSF14, MID2, RAB3A, AFF4, SPRR2B, ITPR1, GALK1, NONO, OSM, COL18A1, TRO, SLC45A3, IL6ST, KRIT1, SLC25A4, PSMB9, VAMP2, TNNT2, NAPA, PPP1R10, AP4B1, RPS7, STXBP1, IFNA7, PLEKHA1, GPR55, ZNF513, TSC1, SRY, TNFAIP3, FNDC4, INPP5D, SLC39A13, MBD2, VSIG1, SHC1, FANCD2, GNS, CCR1, CHST11, RELA, YY1AP1, PNPT1, ARID1A, CDC5L, DNALI1, PDCD4, SERPINI1, PLCG1, FGF17, KRT6C, FYN, ALMS1, ATP13A2, CENPE, CD80, PFN2, IL1RAP, LSR, IGFBP2, FOLR1, SAP130, WNT1, MRPL3, SIX5, SOX4, PDE8B, ELN, WNT11, PSMA5, MAP3K4, POLE4, HOXB2, PLXNB1, PRKCA, CCND1, LMNB2, NFKB2, SLC8A3, DDIT4, GTF2H4, HSP90AB1, PLP1, MYB, PRKAG2, ZBTB20, CD8A, C1QBP, SCGB3A1, TMEM39B, PRKCH, PHGDH, RPS17, CCNB1IP1, BMP7, LGMN, TWIST1, IGHMBP2, METTL5, B3GNT4, TMEM63A, TIMM10, IRS2, CD53, RPL4, GRK5, SCARB2, LRRC32, EPC1, STS, TNFRSF13B, OSTM1, CHMP4C, VDR, NDUFS2, PHYH, SLC40A1, MIF, GMPPB, SLC4A11, NUB1, CFB, GDF3, HDAC8, HDAC1, TMEM38A, PDGFRL, ACADSB, IL1B, LETM1, UPP1, MED12, ACTN4, USP7, HAVCR2, RNF6, PLN, STUB1, STRN3, NUPR1, RPS28, PRKAR2A, PPP1R16B, PTPN6, PSMB10, COPS4, PHACTR4, BMPR1A, ARL3, ATP2B1, SNX6, KCNK6, RNF113A, KRT9, CACNG4, MGST1, PSMD10, AHR, RREB1, PYCR1, LZTFL1, TLR3, CASP1, NDUFAB1, CXCR3, MYOG, SLC25A24, WDR35, MAP3K7, OR5B2, PDCD5, EXT1, BAIAP2L2, GIT1, BCL3, OPA1, IL2RA, AKT1, TNFRSF1B, KCNJ2, VASP, PSMC3IP, BLOC1S3, AHCY, CNTNAP2, BRCA2, PEX3, ATP6V1C1, DNAJC15, EXOC6, NCF4, UGCG, PPCS, GAS6, NUP85, RGR, POLR2A, GBP1, VEGFA, SLC11A1, SYNJ2BP, SLC35B2, ZBTB16, NGDN, WIPF1, KRT17, CASK, ZDHHC2, RARG, RYR1, ARHGEF17, PSMD7, MAD1L1, SLIT2, TRADD, HK1, PKD1, FKBP7, NCK1, AUTS2, OR8D1, SCARB1, AKR1D1, GTF2H5, FKRP, IL2RB, MTM1, TNPO3, SLC23A1, RBM10, SF3B4, HIRA, ODC1, CDKAL1, PTPRJ, KIF14, EPB41L4B, ITGB4, TRAPPC4, WNT3, LEPR, PCSK6, PLK1, AURKA, LRP5, ING2, PDPK1, IFNA21, DNM1L, SETD1A, FASLG, CTNNBIP1, ACTB, PSMB4, CTDP1, HMBS, DYNLT1, RPS24, ANXA5, WAS, ZNF148, RNASEH2A, PIK3CD, CSF2RA, HCFC1, ARFIP1, TGFBR2, CD248, RPS3, CHN1, MYL2, TFAM, SMARCC1, PIK3R2, BDNF, PLD2, CDK5R2, CDKN2B, SLC4A1, SLC34A3, RPL7, GNAO1, SLC26A6, SP1, TMEM126B, NBN, CCNB1, FREM2, ITGB2, HLA-DPB1, EHD3, B3GALNT2, IFT20, ABL2, IGSF1, UBE2V2, STAMBP, MAPK8, NIPBL, IL5, CNOT3, IFT80, ABHD6, BRIP1, TNF, GDF15, USP8, LMOD3, CBR4, TTC8, MSH6, PFKFB2, CBX5, CD28, RPL11, SEMA4A, PER2, MERTK, CAST, EXOSC8, COX10, BPGM, SCOC, CBFA2T2, GALNS, SPAST, CD96, STRN, RPS13, MYO1C, WWC3, SDCCAG8, AATF, ATXN3, ARNT, ABCB1, DYRK2, WNT10A, TNRC6A, NHERF1, SS18L2, LMNA, PPP3CA, DKKL1, OR10G7, NOTCH2, CCR10, RBX1, AXL, UPF3A, CDKN1B, ITGB8, RPS6KA3, PRKAR1A, FLNB, PEX11B, GSR, PSMA4, GFPT1, NUP107, RRAS, FOXF1, ST3GAL3, LMAN2L, GLI3, SLC29A2, GNB1, ATP2B4, IL1RAPL1, MNAT1, JUP, YWHAE, SLCO2A1, AP3B2, RPL10, OR4C3, CD1E, PIP5K1B, RHOBTB2, HSF4, GTF2H3, EXT2, RBBP6, RPS25, STK39, TRPC6, ANKRD17, SFPQ, HDAC2, TGFBR3, SLC7A1, RPS29, PEPD, DBNL, DLST, STK11, MARVELD3, P2RX3, FZD1, TRMU, KRT6A, SOS1, RPL5, ZIC2, UBE3B, ALG13, RSRC1, GNRH1, POLR1D, SERPINH1, ABCC9, TMEM127, ATP6V1E1, CAMK2G, TAOK2, PGAM2, TAF1, JUN, CDY1B, TTC7A, PDHA1, LRRC8A, PKN1, FGD4, CCNK, PKLR, NKTR, RALB, FANCA, CEP290, PSMB8, NPL, PTPN2, ZFYVE26, STX16, MSRB2, MTMR3, ITGA2, BBS9, GREM1, RAB18, PRKDC, MAN2A2, TAOK1, CYBB, SLC25A26, RILP, ATP7B, ITGA6, BCAM, BANP, MPZ, IRF8, MSN, PAWR, GBA1, THBS1, IRF1, ZFP36, WNK2, CUL7, ZBTB7B, DGCR8, SLC16A2, FIP1L1, OR2L8, GAPDH, GNG5, NPHP4, MBIP, PRKCD, PIK3R1, WDR4, KLHL22, CCL4, PLOD1, NUP160, FLRT2, B4GALT7, ALG14, HMGB3, TRAF6, NR4A2, HSD17B8, DOCK8, MCM8, MAPK1, PEX7, THRA, TACR3, KRT23, GNA12, GPSM3, TLR7, DDX59, DYNC1H1, FGF23, SLC30A2, HMGA2, ING1, ATP6V1A, SORL1, PML, KPNB1, NOTCH1, KCNQ3, PDHB, RB1, LPA, CDC50A, NDUFS8, LIPE, PTPN3, AEBP1, HBB, TBL1XR1, ACAT2, CALM3, NCOA3, NFIX, PLOD3, OTUD5, SIRT7, USP9X, EFNB1, GNPAT, VPS18, TOPORS, HCLS1, HERC1, GRM4, MME, RHOA, BECN1, GABRG3, PIM3, POLR3A, TULP3, NSD1, CIC, OPRD1, EIF2B5, DBT, SYK, RCN3, INPPL1, FANCF, PIGS, ABCC6, PACS1, OR2M4, MIER1, HDAC6, PRKACA, NOVA1, PKP2, RERE, RTKN, MYO1G, SPA17, PGM3, BIN1, MEFV, PAK3, PRF1, FRMPD4, CCBE1, DDO, GSK3A, KCNN4, RFXANK, SLC39A4, SLC39A10, ZC3H12A, CNOT4, TRUB2, HSF2, PPT2, LAS1L, CDC73, AUH, CPT2, ATP1A3, AQP3, CCL3, TRAPPC6A, SBDS, SPHK2, RUNX1, IFIH1, SERPING1, PRKAG3, EZH2, UCHL1, TGFBR1, TMSB4X, SMAD7, MAP6D1, ZDHHC1, ACTA2, REEP6, XBP1, NR1D2, ANTXR1, PPP3R1, ACTG1, CBLB, LAMA2, TLR2, KRAS, ARID2, TREM2, RAB2B, VHL, CASQ1, MKS1, FGFR3, SMAD3, PKD2, REEP1, PSMD9, AP2M1, NIN, HGF, PLEK, ALS2, CNTNAP1, SEMA3C, BAZ1B, RAB23, CNKSR2, KCND3, ACTL6B, MYF5, UGDH, RHOB, PSMD2, ERCC2, FLNA, LGALS9, KIF7, MYOC, SNAP23, ARHGAP18, FANCC, HCCS

Column: 12920_2022_1306_MOESM3_ESM.xlsx-GO_gene_sets_used_in_the_GSEA-Unnamed_132
Caption: Additional file 3. GO and KEGG gene sets used in the GSEA
Genes (1018): RPS26, MT1A, SMARCE1, MCL1, SLC12A2, ATP8A2, GOT1, NFE2L2, LIMK2, MED12, MAP2K7, PTPN11, LMNA, NDEL1, ITGB1, TIPE3, VEGFA, NR1H2, GNG3, NSD1, HK1, SLC9A1, RPL5, ASXL1, JPH3, ZBTB20, TNFRSF10B, L1CAM, DYNC2H1, IRF6, IFNA8, CADPS, MPL, LTBP4, PDCD4, MAPRE3, DLST, OTUB1, POLR3H, FZD6, LIF, LIN7A, PSAP, CXCL10, PEX3, DNM3, SEC24D, ITPR1, COBL, CCL5, C19orf12, TCF4, TNFRSF13C, ITPR2, PEX1, MBIP, SLIT2, PRKCE, IL15, OR8A1, GBA1, CAT, GPX4, SENP7, CNOT2, TNFRSF1B, PRKAG1, TCIRG1, STXBP6, BRAF, PIK3R1, NUP54, ZFYVE1, HPGD, CNOT4, SHPRH, LAMB2, H6PD, IFNG, FAT4, BAD, WNT10B, DBNL, BSN, CCND1, MAD2L2, IMPDH1, KIFC1, ARK2C, HIF1A, ANTXR1, SETD1A, PIK3CB, TNF, PDIA3, HMBOX1, P2RX4, CAPZB, NXT1, B3GAT3, SPTBN5, PSEN1, B4GALT7, ATR, UCN, UBB, NPLOC4, EXOSC10, PLCG2, GPC1, MTA2, SUOX, PRDM5, NOVA2, PIGL, EPHX1, NDUFV1, GAL, MAPKAPK5, FLCN, ELN, CD46, SYT7, SFRP1, GCLC, PFAS, OR5AN1, IL18R1, CHSY1, CD80, FFAR1, NR1H4, HLA-DPA1, TSEN2, VAMP8, ZFYVE19, STIM1, MAT2A, ARRB2, OR8D2, CCL2, ASXL2, FANCL, TRPV5, MAP2K5, POMC, MORC2, OPA1, PER2, SLC25A23, RIPK2, PCBP2, SMAD3, CDKN1B, ARPC5L, WDR4, MCM3AP, TUBA8, GNA11, GLI1, HAVCR2, SSH1, EXOC1, RHOC, HAP1, RAB33B, RPS23, SERPINE1, ONECUT1, PQBP1, UGDH, PTPRC, AKT1, RTN4R, NUP37, TGIF1, ALPI, FBXL3, GATA1, COL14A1, SERINC1, EIF2AK2, ARX, DNMT3A, MSH3, TNFSF4, RPS29, PICK1, AHSG, LY75, RNF43, IL12A, MASP1, SCARB2, WNT7A, RTTN, TAC3, FGF18, PRKAR2B, SKI, GSTP1, UBE2N, TEK, SNX8, HEY2, PIK3C2A, RCC2, COX4I1, SNX5, LBR, HELLS, XBP1, RPL38, DNAJB11, TUBB, COL7A1, HCFC1, INS, DKK3, ANGPT1, TAF6, CASP1, VPS41, KCTD13, ITGB3, GOT2, OR52E4, IFT172, APBA2, PTK2, PAK1, ABCD1, ABL2, NF1, PIGN, TRIM39, MTHFR, ATP6V0A2, RPS6, ABCA4, ARMC2, NHERF4, NHLRC2, ACTN4, NPHP1, WAS, ANKRD17, CELSR1, IFI27, MAPK9, PLTP, SYCE1, YTHDC1, TDG, HOXB3, ELOVL3, RBBP6, B3GAT1, SERAC1, RSAD2, SIPA1L1, ADIPOQ, PEX11B, BCORL1, ARRB1, CAMK2N1, GAA, CALM1, KCNIP3, XRCC5, EMG1, PIGS, PRKRA, CORO1B, ALDH1A2, CFI, MRPL41, RRAS, SIX4, ITGB1BP1, RB1, MGST2, NIN, GLG1, DHX16, SLC19A1, SREBF1, PIP5K1A, GALT, TRPC6, PAK3, EPHB4, BRCA1, MAN2A1, SMAD4, AQP2, KCNMA1, XPA, ASCL2, MVD, SEC23B, ATP1A1, BANF1, KALRN, RBM11, SOX13, NCK1, CKAP2, LARP7, TRIAP1, KCMF1, CCR1, PIK3R2, KCTD10, AKAP8L, SLC35C1, HES5, BAG5, NOG, SYF2, CDC25C, RDH11, RFXANK, IRS1, ZDHHC1, GGH, MEFV, CD247, HLA-B, FANCC, RPS28, MAX, FLNA, MYC, FSCN1, BRIP1, ACE2, PSMB9, PSMD8, CHD7, KLF1, PDGFD, MAP3K1, RAB8A, KCNAB2, RRAS2, MSRB2, MARCKS, CXCL12, PPARA, OR7A17, ZMYND10, STK33, AGPS, SIM1, COL6A1, GPS2, STYX, SORL1, RBBP7, HMGCL, CPT2, MYO1E, BBS12, HYAL3, DGCR6, IRF1, NRG1, NLE1, DHX37, UNG, HCRTR2, ACTR5, DLX4, TNFAIP3, MLC1, ALG8, TRPM4, JUP, BICD1, RPA1, SRC, HTRA2, EHD2, SNX19, IFT57, PRPF19, GNGT2, PSMD12, CLIP1, M6PR, FADD, GNAI1, PRMT7, RAE1, SPRR2G, LTBP3, ALG6, COQ10A, IRF5, YIPF6, RPL26, QDPR, SOD1, ARID2, ACTL6B, HMOX1, GABRA5, ANXA5, HCFC2, PSMC1, GRK4, SLC16A2, POMT1, CNTNAP1, PTX3, GLP1R, SLC25A34, WDR19, TMTC3, MADCAM1, HSF1, ALS2, FANCA, TLR3, GNB1, ADIPOR2, ATP6AP2, TMEM39B, CDADC1, RIT1, LETM1, MUSK, MYOC, CLPB, EEF1A2, MLH1, MTMR3, HLA-DQA1, PLOD1, HMGA2, ABCG8, KIR2DL1, GBA2, LIPE, RNASE10, BCL2L12, REL, GTF2H5, HIP1R, SLBP, WNK3, STK32C, CTLA4, MYL2, NRGN, MAPRE2, RAB8B, CST7, TGDS, CTBP1, ARF1, SFTPD, RPS24, MDK, CALB1, XPO4, AP3B2, SMARCD1, NTRK3, FTL, PFKFB3, ACSL6, F11R, TMEM38B, RPL18, AMACR, RFC2, PPP3CA, TGFBR2, DYNC1H1, KIF3B, UBE2O, LATS2, MKNK2, TBC1D7, ANXA2, EIF2B1, PSMB10, MTF1, INSR, PPP1R3B, NXN, PAFAH1B1, WNT9A, PRKCI, WAC, PKD1, AVP, PEX6, GRIN2B, GABRP, TP53, HYOU1, PIGY, TFAP2E, ATXN10, PPP1CB, NUP214, LEP, LAMA2, SYP, MAP2K4, MADD, FBXW11, HGF, DNM1L, MFSD8, ELMO1, ATN1, OSGEP, RPS3, B3GALNT2, CLMN, CCL7, ATG3, NDUFAF1, TRIB2, KREMEN2, HEBP2, TINF2, ITGA3, STK11, TRIB3, BYSL, IDH2, NOTCH1, DPH1, ZBTB17, TIMP4, GNA14, TXNRD2, TBC1D5, SLC9A7, SET, KLRD1, HERPUD1, NONO, TRPV2, POLG, RNF135, PEX10, RBM10, NGDN, SOX15, PMAIP1, C1R, ICAM1, PAX2, BAX, TRAPPC2, TLR4, BCL2, ID3, COLEC11, GDF9, RPS6KA3, PTPRZ1, MRPL39, PNPT1, TTC7A, CPS1, SP100, BAIAP3, ENPP3, FREM2, NUMA1, APOA1, LRPPRC, SIRT7, THBS1, ANAPC5, GTF2H4, PRKAA1, SGTB, NANOS1, IL1RAPL1, LRP1, SHANK3, HESX1, P2RX7, ITGA4, CNKSR2, RUNX3, CLDN5, FNBP1L, PPARD, GATA4, SLC9A4, GATA2, MRPS23, HDLBP, ULK1, MDH2, NDST2, PPP2R2D, GNAI3, GNAS, RERE, SLC6A6, RAN, TNNT3, PLEKHA2, FAM111B, APTX, TACSTD2, PDXP, SLA2, BAG4, IL21R, BMPR1A, USF1, NDUFB11, VIM, ST3GAL5, ASB2, OLR1, XCR1, KCNAB1, TRIP11, OVOL2, WDR73, MTX2, PRTN3, PIF1, GRB2, RAB14, SIPA1, ATP6AP1, PTPN13, NR4A2, PSMA5, ATP6V1E1, NADK, RPP25, ALX3, ATP2B3, PPP1R14B, RFX2, MST1, BCL6, TFAP2A, RIPK1, PIGC, SLC25A24, HDAC2, MYLK, MAPT, TRIM21, EVC2, CBLB, ABCB11, CCDC40, GATAD2B, CEP290, TK2, MAN2B1, SPTBN4, TWSG1, SLC13A5, PORCN, TBX20, SMAD7, SEMG1, RYR1, SLC7A10, CAV1, PSENEN, WNT6, FHL1, PLA2G3, TIMM9, ASNS, DYRK1A, CLDN6, XPR1, PCBP4, SOS2, PSMD13, ZBTB7A, TMEM176B, STX17, RAD21, COL6A3, BCKDHA, SLC22A1, TRIM67, PPP1R12A, GAB1, PPM1H, CDC42, SGCG, POLR3A, P4HB, METTL3, PSMD3, C1QC, PLP1, HYAL2, TDRD1, TFDP1, OGT, SDHA, DHDDS, ABHD5, RNF113A, FYRD1, PLA2G2E, EXO1, REEP6, DNAJC3, RELA, CYP26B1, IREB2, TAF1A, TREX1, OR2T2, VPS13B, ALG2, PDP2, GAN, LMAN1L, PTEN, PSMD11, DCTN1, TRPM2, BIN3, PRKCA, FKBP14, KIF9, IGFBP4, PGAP1, VIL1, AMMECR1, TRIP6, CNTNAP2, GCG, SPIRE2, AXIN1, RPS14, OPRM1, BUB3, IFT80, BGN, PRKDC, SORD, LGALS9, LAT, CLCN7, ETFDH, FIS1, FKRP, GNG7, VPS13A, KLHL15, ATP6V1H, GPR137, ARV1, KCNJ2, THAP7, TPM2, SLC6A13, FASTKD2, CCDC69, TNFSF18, MECP2, HBB, LIPA, SIGLEC10, SMARCC2, RNASEH2A, ANXA1, C1QBP, BDNF, MDM2, AIFM1, FIP1L1, VAMP3, SYK, CACNA1D, CD8B, RREB1, ATP2B4, CYCS, HSPA1B, CTSC, UCP2, PDE7B, NTRK2, EXOC4, FGD4, TBXA2R, GALNT3, ITGA2, PCSK5, ZFP36L1, LRBA, ACADSB, GLI3, SNX12, SETBP1, RPS27, SEMA3E, SPG21, FLII, SEMA5A, GBP2, SLC39A13, CTCF, GPX1, ACADS, GTF2H1, ITGB5, ERF, NSUN2, TAF1, AMT, STYXL1, MAGOH, GNG12, ADAMTS1, FANCB, RDH16, RBM8A, TWIST2, KLRC2, RBM15, LGR5, NUDT13, CTDP1, DVL1, DNAJC1, GLUL, JMJD1C, ZMPSTE24, KCNK4, PPP3CB, ZSWIM6, SPHK1, ATP6V0A1, RAB11A, MYB, HMX3, MAS1, UVRAG, RPS6KB1, SLC30A10, PYGL, FDFT1, DCC, JAK2, MUC5B, WRN, PDGFRA, GLRA1, NHERF1, PRKCZ, MINPP1, SLC7A7, SLC9A6, RACGAP1, RSRC1, PLA2G6, ALKBH5, SATB2, GNAO1, VPS13D, MAP4K4, PKD2, RORA, TRH, SERPINI1, ARID1A, NAPA, TTC8, CD86, SEMA4A, MBTPS1, MACF1, FBXO7, CNTN2, CYBB, TACR3, ARL2, IFNGR1, CBFB, OR2AK2, CD58, SUMF1, NTRK1, TAF10, SDHB, IL4, MAP2K2, PCYT1A, NCF4, NAB1, DCXR, PPA2, ITGA5, BBS9, SCN9A, PLCB3, CEP76, MTMR2, CDK6, CHFR, CLDN15, CEP57, ATP2A2, GSTZ1, OR4S1, IL6, ADAMTS17, GATA3, WNT5B, EXOC8, MAP2K1, CD4, FGFR3, LEF1, TGFBR1, SLC22A13, AMIGO1, PDGFRB, GPRC5B, SOS1, CD22, C3AR1, NKX3-1, MED25, AKAP12, VPS52, PNPLA2, PKHD1, VRK1, SLC4A2, STXBP1, SPAG11A, NOBOX, BTD, NPR2, FTSJ1, ATAD3A, PSMB5, MME, NPR1, PLSCR1, UGT2B4, AURKA, SEC61A1, TLN2, TBC1D10A, TPR, IGF1, EDA, PFN3, UBE3A, AHI1, ERBB4, GRM4, NEDD9, UMOD, PDGFB, TUBA1A, USP8, FMOD, CACNA2D3, WNT3, PIGA, VKORC1, UBE2J1, AXIN2, CLTCL1, GRK1, DISP1, HOXA2, KCNE1, MEF2C, GTF2E2, ERCC4, MAP4, SDCCAG8, DCLRE1C, SQSTM1, RPS10, TCF7L2, IGLL1, OTUD6B, TRAF3, LMAN2L, STAT3, FOXJ2, MRPS11, DTL, CDC27, FHOD1, SOAT1, TRIM11, ITGA6, AQP12A, ERBB2, SNCA, PSD, NRAS, ASAH1, CASP9, TGFBI
